Gene lists read by software from the paper's tables and supplementary files (Rummagene). Names were converted to human gene symbols, whatever the organism studied; row order is not kept.

Genes (31): ABHD2 AK2 AMZ2 ASIC2 CLDN6 CLEC16A CSMD1 DMRTB1 FAM169A FASLG FNDC3B FRMPD1 GRID1 HTR1E IFI30 LPL MEAK7 MGAT5 PLA2G3 PLEKHG3 PLEKHG7 PLSCR1 POMC SEMA3F SIGLECL1 SLC9A8 SOX7 TSLIG3A VPS26C XPO1 ZFAT
Column: kgmi-09-01-1356979.nxml--Unnamed_6
Caption: locus on chromosome 20 shows a genome-wide significant association in both analysis strategies (see **Table 2**)  Replication of the 42 genome-wide significant loci previously found to be associated with β diversity. We modified Table 1 from Wang et al.6 as follows: Lead SNP corresponds to position and P-value from the Meta-Analysis of the DBF-test applied to the Popgen and FoCus cohorts. Best in Locus: Position and lowest P-value of the DBF test meta-analysis in the locus defined by the columns ‘Locus Start’ and ‘Locus End’. Positions are based on the hg19 version of the human genome annotation. P-values in bold font indicate a value below of P < 0.05. Additional italic fonts indicate P-values < 10−5Genes in LocusADC; TRIM62; AK2DMRTB1POMC; EFR3BAHSA2; USP34;XPO1; KIAA1841MGAT5IL1R2; MAP4K4FAM98A—PLSCR1FNDC3BRBM5; MST1R; CAMKV; MON1A; RBM6; SEMA3FBANK1PRKAG2LHFPL3CSMD1LPLSOX7; PINX1GRID1ST5GRIK4VDRABHD2KIAA1609MMP25; TNFRSF12A; CLDN6; CCDC64B; HCFC1R1; THOC6DEXI; CLEC16AACCN1NXNMAST3; IFI30;PIK3R2CD33; C19orf75RNF114; SLC9A8; SPATA2PLA2G3; INPP5J

Genes (18): ABHD2 ASIC2 BANK1 CSMD1 DENND2B DMRTB1 FNDC3B GRID1 GRIK4 LHFPL3 LPL MEAK7 MGAT5 NXN PLSCR1 PRKAG2 TSLIG3A VDR
Column: kgmi-09-01-1356979.nxml--Unnamed_7

Paper: PMC5939986
